Paper: PMC6614395
Source: Rummagene, which extracts columns of genes from supplementary tables. Genes are given as human symbols even where the study used another organism, and not in the table's order.

Column: 41598_2019_Article_46293.nxml--Gene_symbol
Caption: and AD are amongst the top ten causes of death worldwide (as at December 20**1**)  Putative targets in common between T2DM and AD among the top 50 identified with the proposed frameworkAMER1B4GALNT2CACNA1SCHRNA9FFAR4HMX1KDM1BKDM3ANFIAPCTPPRLHRBP2S1PR3TWIST2ZFP42
Genes (15): AMER1 B4GALNT2 CACNA1S CHRNA9 FFAR4 HMX1 KDM1B KDM3A NFIA PCTP PRLH RBP2 S1PR3 TWIST2 ZFP42
